Gene lists read by software from the paper's tables and supplementary files (Rummagene). Names were converted to human gene symbols, whatever the organism studied; row order is not kept.

Genes (25): TNS1, FLNC, FLNA, PNN, HGS, U2SURP, ARHGAP29, RPL12, CALD1, UTRN, EHD2, FRYL, CNN2, PXN, NPM1, PACSIN2, PDCD6IP, ITGA3, FLNB, CTTN, CHAF1A, ANXA11, CAVIN1, ANXA7, LPP
Column: elife-85601-supp1.xlsx-CoRec-id

Genes (62): RPL22, HNRNPU, RPL15, RPN2, PRPF40A, NIFK, HNRNPUL1, SGPL1, ANLN, DHCR7, H3-7, RPN1, RPL34, SEC63, RPL14, STT3B, RPS23, PARP1, LBR, PHF6, RPS16, RPL18A, CD81, MYO1E, ASPH, MRPS34, RPL37A, RPL38, RPS8, ATP2A2, DNMT1, RPL4, MTDH, IKBIP, SFPQ, RPS14, RPS17, RPL28, SMARCC2, PSIP1, RPS27, RPL27, RPS2, KIF23, RPL23, MCTS1, RPL35A, STX7, TNC, RPL30, RCC2, RPL7, SIPA1L3, FEN1, RPS11, DIMT1, SERBP1, MACROH2A1, CCT3, PAPSS2, DENR, SLC25A11
Column: elife-85601-supp1.xlsx-Hypo-id

Genes (14): CCDC9B, HSPB1, RBM39, UHRF2, DDOST, LMOD1, U2AF2, EMD, ARL6IP4, ROCK1, SLC4A7, AFAP1, CPT1A, HBS1L
Column: elife-85601-supp1.xlsx-NonRec-id

Genes (326): CNN2, PAPSS2, LUC7L2, API5, LRRC59, YTHDC1, EIF2B4, CKAP4, CHTOP, HSPB1, DHX15, RPL7A, EXOSC10, TNC, H3C1, HK1, SLC2A1, NOC2L, RRP1, RECQL, EBNA1BP2, HNRNPAB, PAK4, RPL30, MECP2, SIPA1L3, LBR, SLC25A4, DHCR7, ATP2A2, H3C15, RPL35, DDX23, FEN1, TAGLN, DDX27, RPN1, RBM34, RPL37A, VIM, PDCD11, POP1, CMAS, DDX54, RPS11, RBM15, USP39, CCDC86, TSR1, SCAF11, SRRM2, RPL28, CPNE3, VKORC1, PGK1, RPL34, TOP1, NOM1, DIMT1, RPL32, RRP12, RACGAP1, CEP170, SEC63, RPS25, SCARF2, PHF6, RPS17, RPL10, SMARCA5, UHRF2, DPY19L1, PNN, SERPINE1, ELOVL1, CDK17, RAI14, CDK13, BAZ1B, RPL3, ITGA3, ANXA11, PCM1, IKBIP, DDX18, EEA1, SRRM1, STX7, RCC2, MYO1B, MDC1, RPL5, HNRNPU, BRIX1, PDCD6IP, ITGA5, NUMA1, ROCK1, RPS27, CCDC80, RPS23, U2AF2, RPL35A, SREK1, CTTN, ARHGAP29, RPL7, WDR46, SFPQ, MRPS34, TECR, MBOAT7, PSIP1, HBS1L, GNL3, TCOF1, TMEM43, CACYBP, RPL23A, DENR, EIF5B, RPL38, TNS1, KHDRBS1, MAP4, RPS6, MYH14, TBC1D10B, TRIP12, MYADM, UTP18, SMARCC2, MYBBP1A, H3-7, LRRFIP1, FLNA, CPT1A, ARL6IP4, RPL12, XPOT, PACSIN2, ASPH, FRYL, RPS3A, NUP153, STT3A, RPS15A, ZYX, NAT10, EIF2S2, MTA2, MPRIP, RPL23, AHNAK, C11orf98, SSRP1, LPP, DKC1, NIFK, SMTN, LLPH, SPATS2L, PXN, EPHA2, CCDC9B, STT3B, MKI67, AFAP1, RRP15, PRPF40A, GTPBP1, ADAM9, DDOST, NEMF, RPS2, UTRN, CCN1, NSD2, POLR1E, RPS16, HEATR1, RPL27, RHOT2, HACD3, RPS9, ARF4, RBM28, LMOD1, TIMM44, FBL, DNTTIP2, CD81, RPN2, RPL7L1, LUC7L3, RPF1, RPL8, TOP2A, CSRP1, CAVIN1, ACLY, UPF3B, SLC25A11, SLC16A1, RPL14, BOD1L1, PES1, PDLIM5, CAV2, RPL36, SNRNP70, FLNB, SYNJ2, ANXA7, RPL27A, ESYT2, CAV1, RRP1B, RRS1, SRPK1, TM9SF3, NOP53, EHD2, RPL24, PAK1IP1, EIF4G2, YBX1, PARP1, RPL21, CHAF1A, NOLC1, DDX21, RPL11, SRPRA, RPL18A, FXR2, RPL22, DEK, EMD, PAWR, CTDSPL2, PRPF3, PRRC2C, MAP1B, FTSJ3, NPM1, RPS24, SLC16A3, MEPCE, TMEM33, CALD1, HGS, SLC4A7, RPL13, CHD2, EIF3D, HIGD1A, HNRNPUL1, RPL29, CKAP2, FLNC, U2SURP, NOL10, RPS8, LARP7, SERBP1, H4C1, ELOA, RPL36AL, FXR1, RPL18, RBM39, MGST1, MYH9, SRP72, MTCL1, DIAPH3, ARHGEF2, DRG1, RPF2, RPL6, SGPL1, CCT3, DDX50, RPS14, FGF2, GLYR1, NOC3L, RPL31, MBD1, PRKDC, PHIP, MAP7D1, RAB11FIP5, GTPBP4, ABCF1, MRPL21, KIF23, NSA2, DNMT1, MACROH2A1, RPL15, DARS1, GFPT1, RPL4, UTP20, SON, LUC7L, SRSF11, MYO1C, MCTS1, LARP1, RPL19, ANLN, PUM3, MAP1S, TUBA1C, RPL9, EPB41L2, RABL6, MTDH, GBE1, MYO1E, CD151, RFC1, IQGAP3
Column: elife-85601-supp1.xlsx-all_protein_no_background-Gene

Genes (1915): UFL1, RAB11FIP5, CKAP4, RPS20, KIF23, MAP2K1, CCT3, SDHC, PSMD11, HSPH1, MAP7D1, ACTN4, LRRC15, SF3A3, SLAIN1, RPSA, ELOB, FLOT1, PRR14L, NOC2L, BAZ1B, SRRM1, RRP1, RAN, REEP3, GNAI3, PFKP, RPL6, SSR3, EIF3F, TUBA1C, RAB11FIP1, MAPRE2, CDV3, MPHOSPH8, ELOA, CHAF1A, EIF2B4, CFL2, VAC14, DNAJA2, AIMP2, SOAT1, FMNL3, FAM184A, ITGA3, H3-7, ARF6, PSME1, FDPS, TRA2B, FKBP10, SNRPB2, ASCC2, KIF11, KRR1, RPL7, PSMB4, PRDX1, SNU13, FAM114A2, CCT4, KRT81, RPL18, DNAJC9, S100A13, HP1BP3, ZW10, FLNA, SNX6, SEC61A1, RAVER1, EFHD2, COPS4, ARHGEF3, TWF1, CBR3, SEPTIN7, YTHDC1, AP1M1, RTRAF, WASL, DDX59, ALDH7A1, TSR1, MAT2A, BRIX1, RTN4, WDR13, SAE1, XPC, XPO1, H1-5, HSDL1, MTA1, ASPSCR1, TNS1, PPP1CA, EXOC4, ITPRID2, UPF1, CAST, COTL1, SLC44A1, PLAA, RRP12, NIBAN2, EFTUD2, PTBP1, RPL8, PSMA5, PAPSS2, SERPINB6, SOD2, FGF2, SEC23A, CARS1, PHPT1, MKI67, LUZP1, PRRC1, RNPEP, SPATS2, RTCB, SNRPE, NEMF, RPL37A, PPP2R5C, MGST3, TMCO1, KRTAP3-2, LRP1, CFL1, KHDRBS1, SMCHD1, ELAVL1, LTN1, CNBP, GMFB, PSMD9, SART3, MEX3D, MYH10, H1-4, CAPN1, SRSF9, GMPS, CNPY2, DPM1, LLPH, HCFC1, ERLIN1, ELOVL1, IGF2BP3, UTP20, DNMT1, ORC2, TXNL1, PRP4K, EEF1D, CCNT1, DNAJC13, TMED2, TRIP6, XRCC6, CEP170, SPTBN1, RPL15, EPS15L1, CLK3, BASP1, LMNB2, ARHGAP29, ALDOA, RABL6, YAP1, HARS1, OTUB1, RBM28, DCBLD2, P4HA1, TMPO, DHX38, KRT33B, TMED9, ZC3H13, KNOP1, CAB39, GPRIN1, TLN1, SMAP1, ACACB, PDXK, EXOSC10, TRAP1, UTRN, MTAP, H4C1, FHL2, YWHAZ, MCCC1, LGALS3, KRT38, GATAD2B, FYTTD1, SUN2, SCAF11, KRTAP10-11, DDX24, ACP1, SPATS2L, HDAC2, RPS15, AKR1B1, DIAPH2, KRI1, ABRACL, DNM1L, PGM1, CHD3, TSPO, TCF20, NUMA1, APRT, RRBP1, KMT2A, SRSF3, SEC63, TBC1D5, DIMT1, CPT1A, LAMP2, FAP, MAPK1IP1L, PDCD11, ELOVL5, MRPL24, VPS29, PHGDH, IL33R, SH3BGRL, HSPA8, KPRP, ATP5PO, MTPN, GOLGA5, THOC2, SKP1, SRP68, ITPR3, INTS1, USP15, ITPR2, GEMIN4, KRT77, ASAP1, NUTF2, FRYL, RPS2, EIF4E, ATP5PF, KPNA1, PCM1, RCC2, LRRC47, SEC61B, MDK, KPNA3, S100A7, GRHPR, SCAMP1, C1QBP, KCNMA1, SH3GLB1, PPP1R7, KRT19, DTYMK, PHB1, DLST, KRTAP11-1, RPL21, MRPL41, PES1, NUDT21, RARS2, EHD4, RPS11, PFN1, ACTR2, ACTB, FAH, NUP50, IPO9, MYCBP2, ACTN1, HIPK4, NUP160, CCDC9B, GIPC2, PFKL, CLASP1, EIF1, CSRP1, RPS16, MYLK, KRT40, RPL3, INF2, RNPS1, LRRC41, MRPS5, NAA25, CSTA, DDX5, GNL2, HSP90AB1, PRDX5, PTK2, MAP4, CAVIN1, PPP1R14B, NIPSNAP2, MRPL21, SLC25A24, IDH1, WASF2, LPCAT2, XRN2, ACTR1B, ATG2B, TPP1, RELA, PNN, HNRNPH1, SURF4, ZFHX3, THY1, RCN2, RCN1, ERH, NCAPD2, USP39, SLC35E1, GSPT1, ACTR1A, RAB10, FUS, SMC2, UBE2I, ZMPSTE24, ACAT1, KRT75, PAWR, HADH, SMARCA2, WASHC4, RPL22, WBP2, HNRNPH3, ACSM4, PSME2, IARS1, RRP1B, KRT36, PEX11B, SSR4, RBBP7, EIF4A1, COPE, DDOST, ANP32E, HTRA1, RPS27L, PSAT1, GNB1, PRRC2A, LRRFIP1, RPS13, TRPC1, EIF4G3, BLVRA, GOLGA3, H1-2, UGGT1, NAP1L1, NUP62, MEAK7, TM4SF1, MCFD2, KRT86, CCDC158, FTSJ3, NIPBL, UQCRC2, DYNC1LI2, RAP1GDS1, DBI, ACADVL, DNAJB1, ACAD9, RPS3, TMSB4X, RBM26, GOLT1B, LARS1, RPF1, ZNF207, DDX17, KRT14, SNRNP200, LRPPRC, CDK9, PSMA3, CARHSP1, RAD23B, IGFBP7, CMPK1, TMX1, APMAP, DAZAP1, KRT83, SLC25A17, CHID1, CTSL, LIG1, NOL7, TOP2A, CES4A, LARP7, LIMS1, STIP1, EIF3I, RSBN1, COPZ1, DPP3, MTCH2, KRTAP13-2, ATOX1, KRT79, DSC2, PRPF31, TPM4, FANCD2, PLSCR1, ROCK1, MTCH1, SCRIB, TUBB, DPY30, RPL10A, NAP1L4, IPO5, UBXN4, SFPQ, LRPAP1, HINT1, TBCB, CNOT12, LMF2, RPN1, PGM3, PSMB1, CYP51A1, RBM39, MYO9B, USP14, HNRNPDL, AP2M1, TUBB3, TRAM2, PRPF38A, CEBPZ, PRXL2A, KRT32, KIF22, CTPS1, FH, BAZ1A, DNAJC8, AKR1A1, SERPINH1, HSD17B10, AFDN, ATL3, RPS27A, TMSB10, VBP1, FOSL1, SDAD1, ATP5PB, RPL35A, EEF1B2, BZW2, FLNC, HNRNPA3, NOP10, ALG8, YBX3, TRIM25, TMEM33, FHOD1, SFXN3, STIL, MORF4L1, CCT6A, PRDX3, ALG9, HSPE1, PTGS2, ESYT2, GLO1, MPRIP, CTBP2, PSMD6, AP2B1, RBM19, SRSF6, PGK1, VPS26A, SNRPD1, RPA2, SYNJ2, PGM2, EIF4G2, VRK1, CAV2, FLII, MBD2, EXOC6B, LASP1, MAPK3, DHX30, KRTAP3-1, HNRNPD, SNIP1, CYB5R3, GFPT1, WNK1, SNX3, TSFM, NDUFV1, PCCA, ATP5F1C, RPS18, SMC4, PSMD8, TPM1, CAND1, RSL24D1, CD2AP, SHC1, LRWD1, RPL23A, NDUFS3, ENO1, EIF3G, VCAN, UBLCP1, CLPTM1L, NOL6, MBD1, TAF6, MIF, S100A10, KRT78, DDX31, REXO2, SNX9, MORC2, GLS, DNMBP, SCFD1, SSBP1, LRRN2, HNRNPU, MOGS, VDAC1, FBN1, CYB5B, GTPBP1, XPOT, SMARCA1, SEPTIN11, LENG8, TEX10, BCCIP, EHD1, TTF1, QPCTL, KPNA6, CPNE3, TRIOBP, RPL34, SEC61G, IFI16, BAG3, YBX1, TUBD1, CALD1, DENR, PHB2, NCKAP1, SQSTM1, NONO, KRTAP16-1, KRT9, ITGAV, MSH6, WDR3, RPS8, DDX56, DCD, SEC24C, RPLP2, ITGA5, NT5C2, HLTF, CNGB3, RPS3A, MYO18A, USP7, SBSN, PTPN11, SPCS3, ARPC1A, OXCT1, DDX39A, KPLCE, AP3D1, SREK1, RECQL, HEATR1, KRTAP3-3, SNRPD3, ESYT1, HNRNPL, ARMCX2, CTNNA1, CHORDC1, ACTL6A, HECTD1, PRKDC, RPL7L1, AGFG1, RELCH, LAS1L, SCARF2, PPP1R18, LMAN2, LDHB, SRSF1, KRTAP4-11, ACLY, APOL2, CNOT1, HRNR, EPB41L3, CANX, RSU1, RPS28, RPL24, CLASP2, CNN2, PPM1F, CTNNA2, RBM25, DIDO1, ANXA11, ECHS1, DDX1, COX5A, SLC25A6, RBBP6, PCBP1, PPIL3, CALU, RANBP1, GAR1, KRT10, PSMB7, MGST1, IDH2, TMED10, MAP2K2, PSMD4, RPRD1B, UTP11, SNRNP70, PAK1IP1, STT3A, MBOAT7, UQCRC1, SUCLG2, TMEM14C, CLIC1, PDLIM5, BLMH, SNRPC, ITGB6, SEPTIN9, SLFN5, PSMC2, ARPC5, MYBBP1A, RPL19, PSAP, PA2G4, GNAS, RRM1, ACSL4, CLTA, SERBP1, PNPLA6, FTO, MPDZ, MAPRE1, DDX27, SCARB2, FXR2, RPL27, G3BP1, DARS1, FERMT2, TGFB1I1, ALDOC, MARCKS, COMT, RASAL2, PYGL, HERC4, OBSCN, ESD, NHERF1, ARFGAP1, TRIP12, HMGA1, PIGT, PSMB3, SF3B3, UBR5, NDUFA5, AK3, DYNC1H1, YWHAB, OLA1, KPNA4, CNN3, RBM8A, VDAC3, PAFAH1B3, DDX10, MACF1, KRT4, NRP1, NUDC, TNS3, BCLAF1, VKORC1, H1-10, HNRNPC, NDUFA10, CCDC50, EEF2, PDLIM1, ERLIN2, DSP, BTF3, APEX1, KRTAP4-6, PSMB6, UHRF2, ATP5MK, H3C15, BAZ2A, RUVBL2, PPIB, MRPL35, TRAM1, KRT3, RPF2, CALR, RPN2, PSMD14, SNAP23, PHF2, PLCB3, AP2S1, PAIP1, HK1, MRPL1, NUP205, ACTG1, OSBPL8, CTDSPL2, EBNA1BP2, H2AC21, SLTM, CLINT1, PRKAR1A, FAM120A, RPL7A, PUM3, LTA4H, UBA6, ATP1A1, TSLIG3A, KRTAP9-6, PNP, RPL31, DNTTIP2, SHMT2, PTPN1, SEC11A, CAPN2, MDC1, PPA2, TGFBI, PGM5, FASTKD1, FEN1, SON, HNRNPUL1, EIF3M, MDH2, CYCS, RALY, HEXB, UBR4, MAP1B, PARVA, TPI1, PSMD12, PSMB2, PRSS3, FLOT2, PAPSS1, FSCN1, ARG1, UAP1, PRCP, CHD2, CLIC4, DDX50, P4HB, SYT1, EIF3E, FARSB, WDR1, MCTS1, BCS1L, NOP56, KIFC1, LMNB1, WDR46, IQGAP3, HUWE1, NCAPH, AP1G1, ANP32B, DHX29, PSMD2, TUBB4A, RPS25, CRYZ, FKBP8, CTSK, CTNNB1, SCRN1, PRRC2C, PRDX6, BSG, AP1B1, RAB13, TCOF1, KPNA2, PSMA2, CCDC38, COASY, NANS, DEK, PRPS1, CIRBP, BPTF, EIF6, PLS3, EIF3A, MTHFD1L, COPS3, ACO1, NOP9, SRP72, RBM17, SEC24D, PRKRA, PCNA, RPS7, STRAP, PDCD6IP, SCCPDH, MYO5A, PIGU, SPATA7, CFAP20, FUBP1, PHYKPL, PLIN3, SPAG9, TMEM43, USP10, ALYREF, SPART, POLR2H, SUMO1, CCAR2, KRT80, ATXN2L, LMAN1, GBE1, NAV3, HSPD1, TP53BP1, RHOA, SRPRA, RPL18A, STAM, ABCF1, GIGYF2, FARSA, EPHA2, ARPC3, ARAP1, ABHD10, MSH2, C1orf35, VAPA, ATP5F1B, ILF2, PSMA1, MRPL47, ARF4, UGDH, PRPF3, PSMC4, SF3B2, SMARCC1, GAPDH, USP24, ITGB5, SEC13, PAICS, OXSM, ANXA7, WARS1, NAT10, RNH1, PSME3, MLEC, LRRC59, HLA-G, IQGAP1, HDLBP, U2AF2, TFG, DIAPH3, ADO, ETF1, ITGB1, EIF5B, AHSA1, RIN1, ENO2, ARL6IP4, USP16, IPO7, CYFIP1, RPS21, DDX46, ATP6V1G1, RAB2A, S100A6, RFC5, PDIA3, EMD, COPB2, MTDH, NT5E, PLP2, SQOR, CRIP2, NOL9, CCDC71L, NPC2, ABCF2, SEC22B, KRT6A, ARL2, LMNA, NOL10, RANGAP1, ADRM1, SF3A1, GLOD4, NOC3L, ENOPH1, SRP14, PPP6R3, GSTP1, KATNAL2, STX7, GSTO1, TRIM4, NAF1, SOD1, REPIN1, U2SURP, CLTC, MMS19, PICALM, TCP1, MARK2, RPS29, PRKAG1, BOD1L1, CETN2, PPIA, RPL12, DDX23, RRN3, POLR1G, PUF60, ARHGDIA, RPS12, SMARCB1, KRT35, LUC7L2, KTN1, SH3BGRL3, OTUD4, PKM, HBS1L, POLD3, SLC25A1, PSMA6, NAE1, PEA15, NSFL1C, VTI1B, ADAM9, UBAP2L, PIP, SAR1A, CTNND1, PFKM, KRTAP4-4, ALDH18A1, EHD2, COPG1, METAP2, GGH, GLG1, DHX15, BDH2, NFKB2, KRT85, GREM1, PPIL4, IMPDH2, RPS5, BCAT1, FKBP3, MAP1S, CHMP4B, TJP2, GPI, ERAP1, DBNL, SBDS, SYMPK, CMAS, HGSNAT, PRKCSH, IMMT, DIAPH1, LIMA1, CPNE1, TMEM245, TPM3, LMOD1, PDIA4, ANKRD13A, ATXN2, PC, TMOD3, CHERP, CD151, NDUFV2, RPS14, ACTR3, PDS5B, PRPF19, TIMM44, TAGLN2, BIN1, QRICH2, PDIA6, NNT, ACO2, BAG2, PSMC6, MRI1, CDKN2AIP, AHNAK2, CCN1, NDUFA9, VPS35, CAD, POLR1E, SNRPF, PLEC, ATRX, NOP14, OSTC, CAT, ANLN, ACOT7, ALDH1A3, CASP14, HADHB, OXR1, ACACA, H1-6, SPTAN1, FAU, STMN1, SSRP1, USP5, CASP3, ILF3, CERS2, DHX37, ANXA1, STOML2, MACROH2A1, VCP, SNRPD2, RCC1, ATXN10, TFRC, PROCR, GCN1, RPS17, ATP6V0A1, GLRX3, RPL23, MEN1, S100A11, URB1, RSRC2, PDS5A, ARF5, TARS1, PRMT1, GART, CAPRIN1, NOM1, CCT5, FUBP3, PFDN5, HSBP1, ACTBL2, PAFAH1B1, CACYBP, DHCR7, LETM1, NUCB1, PRPF38B, FKBP4, HIBADH, EIF2AK2, EZR, KRT31, SLC25A11, FLNB, AARS1, TGM2, RPS19, NIFK, MYH9, RBCK1, TCF25, GOT1, PRPF6, PTGES3, LONP1, POP1, PEBP1, GSDME, S100A3, AHCY, PTMA, SUB1, RARS1, RPL28, ANXA5, S100A16, AGPS, NARS1, BANF1, RSF1, LSM8, SURF6, BZW1, ACIN1, IPO4, USO1, CDK17, ABCE1, ABCD3, ADK, SYNCRIP, BUB3, ARHGDIB, NOP58, AP2A1, PCNP, HMGXB4, SERPINB12, EPB41L2, PABPC4, API5, SH3GL1, RPL5, SF3B1, SCYL2, KRT82, ETFB, RANBP2, PFDN6, FAM114A1, SMU1, RPL27A, ANXA6, PAK4, SEC62, ANO10, ARL8B, CALML5, GLUD1, VAMP5, PPIG, UTP3, YWHAE, MYEF2, YTHDF2, SARNP, TIMM13, CTSC, SSB, SMTN, ZYX, CUL4B, HNRNPR, DNAJC10, TNPO1, KANK2, RPL36AL, CCT8, YWHAG, CDC42, LARP1, GLYR1, SLC3A2, PARK7, TMEM214, ARFGAP2, B2M, GDI2, CYB5R1, IST1, PGD, NUSAP1, FHIP2A, KRTAP4-7, MTHFD1, CAPZB, PPP6R1, TTC3, INCENP, ANXA4, BOP1, RAB14, PPP1CB, NUP153, MYDGF, DHFR2, NSA2, KRT13, PGRMC1, ATP2A2, SRR, SMC1A, KHSRP, CCDC80, ARPC2, DIABLO, TAGLN, PHF14, NASP, UPF3B, SLC25A4, CMSS1, VAT1, ARFGAP3, MMP14, ARCN1, DDX42, NAMPT, ASPH, DCHS2, CD9, EXOSC3, DHX9, OAT, SNRPA1, RPS27, SYNE1, MCM3, KRTAP4-9, PTDSS1, CCDC59, RIF1, PPA1, DPAGT1, ARHGAP18, ARPC1B, ARHGEF2, H2BC26, SH3KBP1, ARL1, MEPCE, COXFA4, KRT2, KRT34, LGALS1, PYCR2, COX20, RACGAP1, PSMB5, HMGA2, RPL14, SH3BP4, SLC4A7, TPM2, XRCC5, TECR, COPB1, EMC6, TRIM28, PYGB, BTAF1, RUVBL1, SRM, RPL29, MTCL1, HDGF, HADHA, ATP6V1E1, GYG1, NUP155, TAX1BP3, PARP4, HLA-B, APLP2, PPP2R5D, DGKZ, PFDN1, NIBAN1, GANAB, TLN2, CPSF6, DCAF13, PACSIN2, ATP6V1F, HIGD1A, LYAR, TOP2B, CDK13, MOB3A, GPS1, LAMP1, HNRNPA0, SRRM2, DPY19L1, EEF1G, SRPRB, TUBB6, EXOSC9, MAGED2, RSL1D1, RRP7A, PACS1, POLR1F, RPL13, PSMD1, SMS, AHNAK, ERO1A, NME1, CISD2, SCAMP3, DDB1, MTREX, LDHA, TUBB4B, FANCI, SUGT1, DDX21, CAV1, LPP, SUCLA2, UCHL1, TRIO, CTSB, YARS1, ARHGAP1, TNC, PFN2, NDUFA12, SUPT16H, VDAC2, DAD1, UBA3, DIS3, HDGFL2, ZC3H15, XPNPEP1, EIF3D, PSMA4, HNRNPM, ECI2, VARS1, ATP5PD, PNO1, RBM15, CD44, GBF1, DLG1, PTMS, STT3B, PARP1, CD81, AFAP1, RPS24, KRT6B, MYO1C, PLEKHO2, RAB5C, UTS2, HLA-C, NOC4L, DSTN, PHIP, FBLL1, KRTAP24-1, RAB35, PSMC3, NCEH1, G6PD, PPP1R21, SND1, GNG12, TKT, EIF4A3, SRSF7, PSMC5, HGS, ARL6IP5, PSMD13, KIF2A, IRF2BPL, CAP1, SRPK1, UACA, SUCLG1, PSMC1, SET, NPM1, CWC22, MYADM, CHLSN, USE1, GSPT2, RPL4, ENDOD1, PRPS2, MYO1E, HYOU1, RBM34, SSR1, TIPRL, KIF2C, SGPL1, CKAP2, TBCA, RBM14, RAI14, MCM4, SNRPA, CHD4, ADD3, DDX47, KRT5, PRDX2, VIRMA, ZNF638, EWSR1, MYH14, KLC1, RPS6, CTCF, CCAR1, SAP18, DCTN2, KRT16, DTD1, KRT18, MYOF, SLC25A3, EPRS1, EIF3H, QDPR, ADD1, RFC1, PYM1, AKAP12, LXN, RPS10, PAK2, ATAD2, LUC7L3, VIM, NQO1, FMNL1, HPRT1, NCLN, SRBD1, JPT1, RICTOR, CAPZA1, VTA1, ITPA, RBM3, GOT2, HSPA4, MYO1B, ZC3H4, SERPINE1, SF1, PKP1, GRSF1, KDELR1, MYL6, HMGB2, CD99, PFDN2, PALLD, HACD3, GTPBP4, SUN1, CORO1C, DSC1, TMEM263, AP2A2, PXN, CUTA, PHF6, DPYSL2, ZC3HAV1, TALDO1, DDX20, KIF5B, AP3B1, SP100, KDELR2, PDCD5, SMARCA5, MT1E, ALCAM, TOR1AIP1, TM9SF3, DRAP1, SEC31A, AK2, HSP90AA1, ATAD1, CYFIP2, PTPA, DPP9, NCAPG, CCT6B, MYH15, DSG1, CHTOP, WDR43, SLC2A1, ZCCHC17, RAB3A, NVL, UBA1, CPSF2, TXNDC17, HSP90B1, CBX3, TBCE, ARL3, HSPA1L, DHX57, CBX5, CCNL1, RPAP2, EML4, HSD17B12, UTP18, SNTB2, G3BP2, FSIP2, PSIP1, TXN, PDCD4, HNRNPA2B1, ANP32A, PDLIM7, PCCB, YWHAH, PRPF8, RB1, PPP2R1A, CSE1L, FASN, AHCTF1, CS, ALDH9A1, PSMD5, JUP, MAP3K20, MRPS34, MT-CO2, AP3S1, MATR3, CYBRD1, ITGA2, MLKL, SEC24B, RRS1, UBA2, NMT1, IKBIP, PCBP2, EDC4, ATIC, YWHAQ, RRP15, EIF4A2, EXOSC5, H3C1, RAB7A, LBR, NUP133, PRPF40A, RPL10, HNRNPK, RPL9, NDUFS1, SDHA, TPD52L2, UBE2L3, CTTN, MRTO4, PSMF1, NEK9, DNAJB4, LSM2, RPS9, CAPNS1, TOP1, CCT7, TSG101, NOP2, KPNB1, GSTA5, RRAS2, HEBP2, YLPM1, RFC2, CSDE1, SCAF1, RPL11, ILK, ECE1, TUBB8, ATP5MG, MTERF1, EIF2S1, CENPA, AGL, KRT33A, FN1, TBC1D10B, PPP1R12A, EIF2S2, YIPF5, SUGP2, ACSL3, PRKAR2A, GPATCH4, HNRNPF, TXNDC5, NOP53, UROD, GNL3, METTL15, ACOT9, AIMP1, TXNRD1, HMGN1, PPP2R2A, DDX6, EIF3J, PAF1, HDGFL3, RPS15A, SLAIN2, PGAM1, HSPA9, RAB3B, GAPVD1, PGAP1, DPYSL3, ATP5F1D, CNOT11, DYNC1I2, GDI1, VPS35L, UBQLN1, WAPL, NXF1, PEF1, OXSR1, SGTA, SCP2, PSMD7, PSMD3, TPR, TRIM37, FBL, MVP, DYNLT1, SAPCD2, EIF3K, AKAP17A, RPL30, DST, THBS1, MDFIC, DERL1, EEA1, LMO7, EIF3B, ETFA, RMP64, TGM3, C11orf98, NACA, ALB, EDIL3, SRI, EGFR, SFN, DKC1, ATP6V1C1, FLG2, RPL35, MTA2, IGF2BP2, IER3IP1, HNRNPAB, S100A8, TRIM23, ZFR, TOMM20, KRT1, FXR1, ASCC3, DOLPP1, VASP, TWF2, ERP29, RASA1, LUC7L, MRPL44, SMARCC2, RPS23, PFAS, DOCK7, NSD2, UBE2M, NUCLEOLIN, RHOC, ACTR10, NDUFB11, STK39, RPL38, ATP5F1A, KARS1, VCL, SLC16A3, NGDN, MSN, KRT7, CTSD, PYCR1, SMARCA4, HSPA5, EIF4G1, STAU2, SLC25A5, CTTNBP2NL, NOLC1, COPA, COX4I1, FLG, PIGK, PDAP1, MECP2, RACK1, TSN, SIPA1L3, H1-1, CIAPIN1, KRT8, CTSA, RHOT2, KRT17, DDX18, CDSN, GNS, SLC16A1, CSTB, SRGAP1, PELP1, DRG1, RPL32, DDX54, TJP1, DLD, TUFM, STAT1, FABP5, DDX55, SRSF11, SVIL, AK1, MARCKSL1, EIF3L, ARGLU1, STX8, CBR1, ATP6V1A, RER1, PARP2, MRPL19, EIF4B, MDH1, DNAJA1, REEP4, HSPB1, PLOD2, CARM1, MAPK1, ARL8A, MTOR, LANCL1, UGP2, ZFHX4, CCDC86, MRPL23, CD59, DDX52, CKAP5, CBFB, COPS2, RAPH1, THRAP3, PSKH2, EXOC2, NDUFS7, DBN1, BMS1, NUP214, SDCBP, ELOC, HSD17B4, UNC45A, KRT39, RPLP1, RPL36, RAB21, CCT2, CENPV, KRTAP4-3, TPT1, NUP93, PAFAH1B2, PPT1, ADSL
Column: elife-85601-supp1.xlsx-all_identified-Genes

Genes (15): FLNB, EHD2, FLNC, CTTN, ITGA3, HGS, PXN, FLNA, CALD1, ANXA11, CAVIN1, TNS1, NPM1, PACSIN2, CAV1
Column: elife-85601-supp2.xlsx-InteractionList_RG-First

Genes (16): PXN, FRYL, CNN2, PACSIN2, CTTN, FLNC, NPM1, TNS1, ITGA3, HGS, FLNA, CAVIN1, UTRN, EHD2, PDCD6IP, FLNB
Column: elife-85601-supp2.xlsx-InteractionList_RG-Second

Paper: PMC11509677
